Paper: PMC5058763
Source: Rummagene, which extracts columns of genes from supplementary tables. Genes are given as human symbols even where the study used another organism, and not in the table's order.

Column: oncotarget-07-31372.nxml--Gene
Caption: associations between DNA repair gene polymorphisms and bladder cancer risk are shown in Table **2**  Genotype frequencies of gene polymorphisms in controls and cases and their associations with bladder cancerPARP1P value for HWEOGG1APEX1MUTYH0.468XRCC1XRCC2XRCC3
Genes (5): APEX1, MUTYH, XRCC1, XRCC2, XRCC3
